Source: Rummagene, which extracts columns of genes from supplementary tables. Genes are given as human symbols even where the study used another organism, and not in the table's order.

Genes (6): SLC12A1, KCNJ1, CLCNKB, MAGED2, BSND, SLC12A3
Column: sfx118.nxml--Gene_locus
Caption: Mutations in disease-causing genes are summarized in Table **3**  Causative mutations identifiedSLC12A1KCNJ1CLCNKBBSNDSLC12A3

Genes (5): CLCNKB, KCNJ1, SLC12A1, SLC12A3, BSND
Column: sfx118.nxml--Gene
Caption: Mutations in disease-causing genes are summarized in Table **3**  Causative mutations identifiedSLC12A1KCNJ1CLCNKBBSNDSLC12A3

Paper: PMC6007694
